Source: Rummagene, which extracts columns of genes from supplementary tables. Genes are given as human symbols even where the study used another organism, and not in the table's order.

Genes (707): A2M AACS ABAT ABCA1 ABCC6 ACOD1 ACSBG2 ACTN1 ACTR2 ADA ADAM8 ADAMTS5 ADAMTS6 ADCY1 ADCYAP1 ADM ADTRP AEN AHCY AHR ALAS2 ALG3 ALKAL2 ALOX5 ALOX5AP ANGPTL2 ANGPTL4 ANKUB1 ANO3 ANP32B ANPEP ANXA1 ANXA2 ANXA4 AOC2 APBA1 APELA APOC1 APOD AQP3 ARC ARHGAP15 ARHGAP18 ARHGAP25 ARHGAP42 ARHGEF28 ARID5A ARPC1B ARPC4 ARPC5 ARRDC2 ASPM ATAD2 ATAD3A ATF3 ATP6V0D2 AURKA B2M B3GNT8 B4GALT5 BACE2 BACH1 BCAP31 BCL6 BLMH BLVRB BMP7 BOLA1 BPGM BTG1 BTG2 BTK BUB1 C1QTNF6 C1R C1S C5 CAMP CAPG CAPN6 CARD9 CARTPT CASP3 CBFB CCDC83 CCN2 CCNA2 CCNB1 CCNB3 CCT3 CD276 CD36 CD38 CD3E CD40LG CD55 CD63 CD68 CD82 CDC20 CDC42SE1 CDCA8 CDH19 CDKN1A CDKN2C CEBPA CEBPD CEMIP CENPE CFD CHRM2 CHSY1 CIB1 CIDEA CIP2A CISH CKAP4 CKS2 CLDN11 CLEC14A CLEC3B CLIC2 CLINT1 CLSTN2 CLU CNMD CNN2 CNR1 CNTN6 COL4A1 COMP COQ10B CORO1A CORO1B CORO1C CP CPOX CR1L CREB3L1 CRELD2 CREM CRHBP CSF1 CSF1R CTHRC1 CTPS1 CTSA CTSB CTSC CTSK CTSL CTSS CTSZ CTTNBP2NL CXCR5 CXorf38 CYP46A1 CYP51A1 CYP7A1 DACT1 DBNDD2 DCHS2 DCSTAMP DDIT4L DEPDC1 DHCR24 DHRS9 DHX58 DKK1 DLGAP5 DLL1 DNAJC11 DNALI1 DNM2 DPEP2 DRAXIN DUOX2 DUSP1 DUSP15 DUSP22 DUSP5 ECM1 ECSCR ECT2 EEF1AKMT3 EFHD2 EFR3B EGLN3 EGR1 EHBP1L1 EIF3B EIF4A1 EIF4E ELK3 EMILIN1 EMILIN2 EMP3 ENG EPB41 EPB41L4B EPCAM EPHA7 EPOR ERCC6L ESD ESYT3 ETS2 ETV6 EXO1 EZH2 F10 F3 FAM124A FAM53B FAP FAS FBL FBXL20 FBXO2 FBXO3 FDFT1 FERMT3 FGF19 FGFBP3 FHDC1 FLI1 FLNA FN1 FNDC3B FNDC5 FOLH1 FOS FOSL1 FOSL2 FRRS1 FUCA1 FYB1 FZD10 G0S2 GADD45A GADD45B GADD45G GALNT6 GAP43 GAS2L1 GCH1 GCLM GCNT1 GFPT2 GGT5 GLDN GLRX GNAI3 GNS GP1BB GPC5 GPNMB GPR137B GPR17 GPR75 GPR78 GRIK2 GRIN1 GRM3 GRM5 GRN GRPEL1 GUCY1A2 GYPC H2AZ1 HAPLN1 HBE1 HDHD5 HELLS HGF HJURP HK2 HMGA1 HMGCLL1 HMGCS1 HMGN2 HMMR HMOX1 HOPX HSP90B1 HSPA5 HSPB8 IAPP IFI30 IFI35 IFITM3 IFNAR1 IGFBP3 IKZF1 IL13RA1 IL13RA2 IL1RAP IL1RN IL36R IL4I1 IL4R INHBA INHBB IQGAP1 IRF1 IRF4 IRF8 IRF9 ISM1 ITGA7 ITGB2 ITGB3 ITPKB ITPR3 ITPRID1 JAK1 JAK2 JUN JUNB KANK3 KCNA2 KCNAB2 KDR KEAP1 KEL KERA KIF11 KIF20A KIF20B KIF22 KIF23 KIF2C KIF4A KIFBP KIFC1 KLF6 KLHDC8A KNL1 KPNA2 KRT15 KRT7 LANCL1 LAPTM5 LBH LBR LCP1 LCP2 LDB1 LDHB LDLR LGALS1 LIMA1 LIMCH1 LMNA LMNB1 LPCAT3 LPXN LRRC3B LRRC8D LRRN4CL LSP1 LSS LYN MAD2L1 MAN2B1 MAN2C1 MAOA MAP3K12 MCM5 MCM6 ME2 MEF2C MEGF10 MELK MET MFAP5 MFRP MFSD12 MGP MISP MKI67 MMP1 MMP13 MMP19 MMP7 MMP9 MOB3A MOCS1 MPZ MSMO1 MSN MTA2 MTCH2 MTHFD2 MTMR11 MVB12A MYBPH MYC MYH9 MYL6 MYL9 MYO1B MYO1F MYO7A NABP1 NAGA NANS NCAPG NCAPH NCAPH2 NCKAP5 NCLN NCOR2 NDC80 NEBL NECTIN2 NEFM NEK6 NELL2 NES NFATC2 NFIL3 NFKBIA NFKBIZ NGEF NGFR NHP2 NIBAN2 NIM1K NINJ1 NLRP6 NNMT NOP10 NOP2 NOP56 NPC2 NPFFR2 NPM1 NPM3 NPY2R NRK NRP1 NSUN5 NUCB2 ODC1 OLAH OLFML1 OSBPL3 OSGIN1 OSGIN2 OSMR OSR1 P4HB PACSIN3 PAK1 PAMR1 PAPPA PARVB PBK PCDH9 PCK1 PCNA PCOLCE2 PCSK2 PDE6H PDIA5 PDLIM1 PELO PFKFB2 PFN1 PGM3 PHACTR1 PHACTR3 PHLDA2 PIGR PIM3 PIMREG PIWIL1 PKIB PLAT PLBD1 PLEK PLEK2 PLEKHG4 PLEKHO2 PLK1 PLOD1 PLP1 PLVAP PLXDC1 PMM2 PNP POLQ POLR2E POSTN PPM1M PPP1R14C PPP1R15A PRC1 PRDM6 PRKCQ PRKCSH PRMT8 PROM1 PRSS16 PSAT1 PSD2 PSTK PTGS1 PTGS2 PTK7 PTN PTPN22 PTPN6 PTPN7 PTPRC PTX3 PVALB RAB32 RAC2 RAD54L RARRES1 RASD1 RASGRF1 RASL10B RASL11A RBM38 RBP5 RBP7 RCAN1 RCSD1 RDH10 RELN RET RGS1 RGS10 RGS16 RGS18 RGS2 RHBDF2 RHOG RIC8A RILPL1 RIN1 RIN3 RIPK2 RIPOR3 RNH1 RNPEP RPL22L1 RPS19BP1 RPS2 RRAD RSRP1 RUNX1 S100A10 S100A12 S1PR3 SAT1 SBNO2 SCD SCG3 SCUBE1 SDC1 SDC4 SDS SEC14L1 SEC61A1 SECISBP2L SEL1L3 SELE SEMA3A SEMA4A SERPINE1 SERPINE2 SETD7 SF3B3 SH2B3 SHC4 SHCBP1 SHISA5 SHMT2 SLA SLC11A1 SLC13A3 SLC16A1 SLC25A17 SLC25A32 SLC25A37 SLC25A39 SLC29A1 SLC2A10 SLC2A3 SLC32A1 SLC39A1 SLC39A8 SLC40A1 SLC46A2 SLC4A1 SLC66A1 SLC6A11 SLC6A8 SLITRK1 SMAD1 SMC2 SMC4 SMPD3 SNTB1 SNX8 SOAT1 SOCS3 SOX11 SOX4 SPC25 SPI1 SPNS2 SPON2 SPRY1 SQLE SRGAP3 SRGN STAT1 STAT3 STC1 STC2 STEAP4 STK32A STOML2 STXBP2 SUSD5 SV2A SVEP1 SVOP SYNCRIP SYNJ2 SYT15 TACC3 TAGLN TALDO1 TAP2 TARS1 TCIRG1 TEAD4 TECR TENM2 TERF1 TES TGFB1 TGFB2 TGIF1 THBS1 THSD7A TIMM8A TIMP1 TIMP2 TK1 TLN1 TLR2 TM4SF4 TMEM132B TMEM25 TMEM26 TMEM59L TMTC2 TNFAIP6 TNFAIP8 TNFRSF1A TNFRSF1B TNFRSF21 TNFRSF6B TOM1L1 TOMM40 TP53 TPD52 TPPP TPX2 TRABD TRAF3IP3 TRIM35 TSPAN6 TTLL4 TUBB6 TXNRD1 TYMS UAP1L1 UBE2C UGDH UGT8 UHRF1 UNC13D UPP1 UTP4 VAMP5 VCAM1 VCL VMP1 VPS25 VWA5B1 VWF WDHD1 WDR62 WDR77 WIPF1 WWTR1 ZBBX ZFP36L1 ZYX
Column: Table2.XLSX-gene_products-Gene_name
Caption: only 257 genes presented decreased transcription levels (see Map-plot in Figure SF7 and Table **S2**)  Click here for additional data file

Genes (30): APOC1 B3GNT8 BOLA1 CAPG CCNB3 CD63 CLEC14A EMILIN1 FGFBP3 GRN IL13RA2 IL1RN IRF9 KEAP1 LSS MAP3K12 MMP7 NECTIN2 OLFML1 OXA1L PHLDA2 PPP1R14A PPP1R15A PRSS16 PTK7 S100A12 SHMT2 SLC6A11 TAP2 TIMP1
Column: Table4.XLSX-Table_S4a_absent_in_Pelodiscus-Unnamed_1
Caption: mydas and exhibit high sequence identity with their Trachemys orthologs (complete list in Table **S4A**)  Click here for additional data file

Genes (26): ANKUB1 APOC1 BOLA1 CD68 CLEC14A DDIT4L EMILIN1 EPOR FBL FOSL1 JUNB KEAP1 KIF22 LRRC53 ME2 MMP19 NECTIN2 NOP10 OXA1L PPP1R14A PRKCSH PRSS16 RIN1 SHMT2 TMEM25 VAMP5
Column: Table4.XLSX-Table_S4b_absent_Gallus-gene_symbol
Caption: mydas and exhibit high sequence identity with their Trachemys orthologs (complete list in Table **S4A**)  Click here for additional data file

Genes (18): CD63 CFAP92 CFD CYP46A1 DCHS2 FAS FOSL1 GNS JUNB KIFBP LRRC53 LSP1 MAP3K12 PKIB PPP1R15A RIN1 SHMT2 SRGN
Column: Table4.XLSX-Table_S4c_absent_mammals-gene_symbol
Caption: mydas and exhibit high sequence identity with their Trachemys orthologs (complete list in Table **S4A**)  Click here for additional data file

Genes (43): ADAM8 ANKUB1 APOC1 C4BPA CAMP CD3E CD68 CDH19 CLEC14A CORO1B CR1L CSF1 DUSP15 ECSCR HJURP IGSF1 IL1RN IL4R IRGC LAPTM5 LRRC53 MMP27 MMP3 MMP7 MYO1B NCKAP5 PIMREG PLBD1 RARRES1 RGS10 RHBDF2 RNH1 RSRP1 S100A12 SDC1 SRGN SULT1B1 SUSD5 TGM3 TIMP1 TMEM132B TNFRSF1B TOM1L1
Column: Table4.XLSX-Table_S4d_absentXenopus_Danio-gene_symbol
Caption: mydas and exhibit high sequence identity with their Trachemys orthologs (complete list in Table **S4A**)  Click here for additional data file

Genes (367): AAK1 ABCA5 ABCB7 ABCD2 ABLIM1 ACER3 ACSS1 ADAMTS17 ADAMTS6 ADARB2 ADCY9 AFF3 AGL AKAP11 AKAP13 AKT1 ALDH4A1 ALKBH3 AMMECR1 AMPH ARFGEF3 ARHGAP26 ARID5A ASB14 ASPM ATG7 ATMIN ATP11B ATP6V0D1 ATP8A2 B3GLCT BBS9 BCL11A BEND6 BICD1 BMPR1A BRD4 BRWD3 CACYBP CAMK1D CAV3 CBLB CCM2 CCNI2 CCPG1 CD226 CD47 CDH19 CENPF CENPP CEP170B CHAT CHST9 CNGB1 CNOT2 CNPY3 CNST COLEC11 COPS6 COPS9 CORO1C CPLX2 CPSF6 CREBRF CRISPLD2 CRTAP CSRNP3 CTNNA1 CTNND2 CTTNBP2NL CUX1 DCDC2 DCUN1D2 DCUN1D3 DDAH1 DDR2 DDX25 DGKD DGKE DLGAP2 DNAJC10 DRC1 DUSP8 DYNC1H1 E4F1 EBF3 EFR3A EIF3E EIF4A1 EIF4EBP2 ENAH EPB41 EPB41L2 EPHB4 EPHB6 ERC1 ERLIN2 ETS1 EXD2 EXOC6B FADS2 FAM114A2 FAM89B FAR2 FARS2 FBXL20 FBXO21 FBXO41 FBXO7 FGD5 FOSL2 FOXK1 FOXN3 FOXP2 FUT9 FZD4 G3BP1 GABARAP GAD2 GALNT10 GALNT16 GALNT18 GALNT5 GATD1 GFRA3 GLIS3 GNB4 GOT2 GPC6 GPR158 GPR179 GPR63 GRIA1 GRID1 GRIN2B GRM5 GRM8 GTF2A1 HCRTR2 HEBP1 HLCS HOMER1 HOXA9 HOXC4 HOXC9 HSF4 HSPA13 HYLS1 IARS1 IGFBP3 IGFN1 INO80D INPP4A INPP5F ITGAV KAZN KCNB1 KCNJ2 KCNJ3 KCNQ3 KCTD2 KIAA0319 KIAA1549 KIF1A KIFAP3 KLF13 KLHL7 LACC1 LAMA5 LATS1 LCOR LDB3 LEPROT LGI2 LHFPL3 LINGO2 LMAN1 LMNB2 LMX1B LONRF2 LRP5 LRRC66 LRRK2 LSM11 MAEA MAF MANEA MARCHF8 MCF2 MEX3A MFAP3L MITD1 MKLN1 MLYCD MMD2 MPDZ MPP7 MRC2 MRTFA MSANTD3 MTCL1 MXD4 MXRA8 MYADM MYCT1 MYNN N4BP2 NCEH1 NDST1 NKAIN3 NPPC NRG2 NRGN NRXN1 NUFIP2 NUP50 NUP58 OAF P2RY2 PANK2 PANX1 PAQR4 PARN PARVB PCDH15 PCDH7 PCSK1 PDE1A PDP1 PGAP1 PGBD5 PGM2L1 PHC3 PI4KB PIAS1 PIK3C3 PIK3CA PIM1 PITPNM3 PLD5 PPFIBP1 PPP1R21 PPP1R42 PPP6R2 PROX2 PSTK PTAR1 PTGER3 PTPN3 PTPN4 PTPRG PUS3 RAB29 RAB4A RALB RALGAPB RAP1GAP RASGEF1A RASL11B RBL2 RBM10 RCOR1 REPS2 RESF1 RFLNA RFTN2 RNF144B RNF150 RNF6 RNPS1 ROBO1 RORA ROS1 RPGR RPS6KA6 RSPO2 RSU1 RXYLT1 S100A16 SAMD8 SEL1L SETD1B SETD7 SIN3A SLC12A4 SLC15A1 SLC25A12 SLC5A7 SLC6A4 SLMAP SMARCA1 SMG5 SMTNL2 SNAI1 SOCS7 SOX1 SOX13 SPAM1 SPIRE1 ST7L STAG2 STARD4 STK26 SUSD4 SVEP1 SYNGR3 TASP1 TBC1D30 TBL1XR1 TEAD3 TECPR1 TET3 TGFA TLN2 TLR7 TMEM161B TMEM168 TMEM170B TMEM179B TMEM183A TMEM201 TMEM38B TMEM87A TMTC1 TNFAIP1 TNIP1 TNRC6B TPCN2 TPK1 TRIM24 TRIM33 TRPC5 TTC39A TTL TTPA TWF1 UBC UBE2J2 UBE2K UBE2N UBE2O UBFD1 UBTD2 UNC119B UNC13C USP24 UTS2B VGLL4 VPS13D VPS26B VPS37B VTI1A VWA3A VWA8 XTBD1 ZBED1 ZBTB1 ZBTB37 ZBTB38 ZBTB7A ZDHHC1 ZDHHC7 ZFHX4 ZMAT3 ZNF318 ZNF598 ZNF618
Column: Table6.XLSX-tr_in_C_picta_genome_anno-Unnamed_1
Caption: pipeline (coding non-coding index). A draft annotation of these sequences is presented in Table **S6**  Click here for additional data file

Paper: PMC5293771
